Paper: PMC11696703
Gene lists read by software from the paper's tables and supplementary files (Rummagene). Names were converted to human gene symbols, whatever the organism studied; row order is not kept.

Column: vbae172.nxml-Table_1-Human_gene
Genes (11): ACSM6, ATP5ME, ATP5PB, DHFR2, FH, G6PD, GCAT, GLUD2, NME2, OGDH, SLC25A6
